Paper: PMC11576467 (part 3 of 3)
Gene lists read by software from the paper's tables and supplementary files (Rummagene). Names were converted to human gene symbols, whatever the organism studied; row order is not kept.

Column: DataSheet1.xlsx-Table_S3-Unnamed_1
Genes (1571): NR2C1, CXCL8, ZNHIT1, RAD18, AK5, RNF139, CALM2, PRPF31, POTEI, TOP1, CAV1, MIB2, ACTA1, ETHE1, TYRO3, H3-4, BRD4, SLC15A3, IL7R, SPHK1, H3C12, RAD17, KIF1B, MSH6, CNOT2, CHD7, POLR2A, ATP1A1, IL36RN, S100A9, PTPN22, CPNE6, HMGB2, NUBP2, COMMD5, GMNN, LCE1A, USP4, SON, BBS4, BBS9, CD33, MED31, IL12RB1, PPIP5K1, PPME1, DPPA4, JUND, H3C1, CEP350, TCAP, C1orf52, NFKBIZ, CARM1, MED6, CTXN3, ATAD3A, CHRM5, ATF6B, PPP2R5E, CXCL10, ACIN1, UBE2D4, PML, FBLN1, COPB1, BNIP3L, UBE2H, SETDB1, MATR3, ACD, DDX21, NEO1, ALB, PIAS2, AURKA, SYVN1, GCN1, SPI1, RCOR1, ADIPOQ, SUPT16H, TAF15, ATG16L1, CD209, UGGT1, HOXA1, IL3, CNDP2, KPNA3, BBS12, CR1, CARD14, PLK1, BCL3, KPNB1, MBD3, UBE2S, ABCC2, RANBP3, PARP1, DGKD, EPB41L3, NLRP3, CD2BP2, TRA2B, SRSF1, SHTN1, IVL, DTX2, SQSTM1, DNAJA3, UBE2D3, MYB, RBL1, ASH2L, ARHGAP17, TOP2A, HSPA5, MYOG, SERPINB3, TTC19, CSNK1E, PHGDH, MAPK1, BIRC2, NOX4, HDAC5, PLAC8, IFNGR1, TUBB4A, PRDM6, CBX5, FOSL1, GFAP, USP7, TRIM27, NR4A1, RGS14, NACA, SLC25A1, TNFRSF1A, RAD51, AP1M1, COPS6, TAP2, IL1B, THOC3, LDHA, C11orf58, IFI16, RIF1, HSPA1L, PBX1, RALBP1, GRB2, EZR, CALM3, LCE2A, NCK1, VPS4A, SERP1, TAB2, KRTAP5-4, PFDN4, TM7SF2, KRT34, BRWD1, CCDC121, LCN2, DCHS2, SPAG9, BCL2A1, DDB2, COMMD7, MARK4, MYD88, MAPK8IP2, HSP90AB1, CD46, PLSCR3, TP53BP1, CARD8, NECTIN2, ZMYND8, HIRA, KRTAP19-7, ILF3, TRADD, RPSA, CCN3, ELOA, CDC42, DDAH1, UBQLN1, FLG, SMAD7, PRKAG1, ANAPC11, ANXA4, CATSPER1, UNC5CL, EED, NCF2, SMARCAD1, TRAF6, NOD2, RUNX3, DUT, TPM1, IL34, TEAD4, CDKN1A, UBE2V1, CDIP1, IFNLR1, SPPL2A, KRTAP1-5, MAP3K1, NLRP2, AKR1B1, ERBIN, DGKA, GMPS, IQCB1, OLFM4, PLSCR1, RNF11, ODF1, LIN7C, MAGOHB, G3BP1, EFHC1, CDK9, CDK19, KCTD12, CSNK1A1, CPSF2, RRM2B, OPRM1, NCOR1, EZH2, RPS16, KRT1, TRIM46, HNRNPU, FYN, CYP4F22, TNFAIP3, TAL1, CREM, NFKB1, RPA1, MCM9, CASP4, SOCS3, LYL1, DNMT3L, GUCD1, IKBKB, SPG21, PTPA, ETS2, IL21R, GTF3C1, RPL23, TRIP6, SMCP, ACTB, RFXANK, CHFR, NEFL, AZIN2, MAP1LC3B, MYOCD, TRAF7, TXN, HSF1, PDPK1, SNIP1, SRSF7, TPBG, CLP1, S100B, CUL4A, PUF60, NR2E1, TNFRSF1B, LZTS2, CTSA, CASP8, CIB1, TRPM4, TRAF2, SRSF11, HDAC4, IRF4, UBE2L3, TERT, MOB3C, KRTAP19-5, KAT2A, PLCG1, POT1, TOR1A, CEBPA, MCM6, PADI1, ECSIT, RAB40B, PGLYRP3, CEP131, HIF1AN, PCLAF, CCL13, MTNR1A, CDH1, PCK1, CENPV, PHF10, ZNF512B, VCP, HOOK1, SIAH1, NFATC3, APBB2, STAT5A, MCM3, AAMP, COMMD8, RXRA, TSG101, BECN1, GRN, STX3, GRB14, MPHOSPH6, TERF1, PAX7, NDUFA13, SLC15A4, ACTG1, CAPZB, KIR2DL4, METTL23, ARRB1, PPP1R27, UBL5, CTNNA1, CDH8, TRIM8, HSPA8, GABARAPL2, SPRR2G, RELB, DDX46, XRCC5, TBC1D22B, CD44, VTN, CCDC150, STAT1, KRTAP4-4, TTF2, ADAMTSL4, UBE2U, LYZ, BRD9, PSMA4, BLNK, MRTFA, U2AF2, ERH, KRTAP4-12, SEC61A1, TRIM42, IL12A, RAD21, RNF150, BRD2, CPLX1, PLSCR4, TNFRSF4, IRF3, BBS1, C14orf119, EHHADH, GABARAPL1, PEPD, COIL, EIF4A3, EFEMP2, BARD1, MAP1LC3A, CEACAM3, PLEKHG4, SELE, CSTA, TRAF3IP2, LENG1, SRSF10, TUBA3D, PAFAH1B3, UGDH, FTO, PAX6, ACTL6A, PBX2, NUDT21, CTNND1, TLE3, TUBG1, INCA1, LRR1, TRAF5, LCE3D, CHRM3, A2M, H3C4, RBBP4, ALPP, TGFB1, LRRK2, WDR77, IFNB1, ILK, PPP2R1A, CASP1, ERBB2, DCUN1D1, KRTAP11-1, LCE4A, HSPA4, BRMS1, UCHL5, ANXA2, RPS3, PABPN1, DAZAP2, HDAC3, TNFRSF13C, UBE2D1, RPS27, AHCY, ST7, TPM4, XRCC6, UBN1, TRIM28, PSRC1, BICRA, COMMD3, TNS4, BRCA1, CSF2, IRF8, HSP90B1, DDX1, IMPDH2, LTA, MMS19, MYL6, CHIC2, TRIM55, BTRC, ITGA4, HSPA1A, GPANK1, UBC, SP3, CDC25A, KHSRP, PDE8A, SRSF3, SLC1A5, TCEANC2, KLHL38, SIRPA, KIR2DL3, BCL7C, JUNB, MAP3K3, TWIST1, RBBP8, NUDC, TRAIP, RNF31, E2F4, FAM161A, CD247, LZTS1, FBXW7, NOP56, TLR9, KRTAP9-8, RNF144A, SOX4, SPATA1, SH2B2, DDIT3, ING1, STAT2, LY96, RBM48, FBXO6, HMOX1, IL2RA, TMEM65, FZR1, RPS27L, H3C8, CRP, PTPN6, TNIP2, GIT2, LCE2B, KRT18, KRTAP10-1, CDC23, PKN1, SSRP1, SLC39A7, BRCA2, IGSF21, CHRD, CNOT11, BAG3, UBE2Q2, MLH1, SMPD3, GLI1, CDYL, BIRC3, KLF1, CUL3, SERPINB9, SP1, OPTN, GTF2B, USP42, PMS2, PAEP, SFPQ, NCOA1, IPO8, IL23A, CDIPT, CASP14, CANX, C1orf94, RANBP9, PSMA1, VPS33B, SLC16A13, CHEK2, U2AF1, RIGI, APLP2, ARID1B, EGFR, WASHC2C, TERF2IP, EGLN1, PPARD, HSPA1B, RINT1, TULP3, LCE2D, TRAF4, CNOT4, TPM3, COMMD6, RECQL5, ILF2, CCDC125, KPNA1, CTNND2, KRTAP5-9, ZNF326, MAD1L1, FBXO22, SIN3A, RPP14, DNAJA1, KIR2DL1, ZNF207, NUDCD2, EGLN2, CCNG1, DISC1, IRGM, IL4R, GPR37, ALPI, MAPKAP1, MAVS, NEDD4, RSF1, IFIT1, YWHAG, TXN2, MRE11, MYH9, CDC37, YAP1, ZKSCAN4, OAZ3, TNIP3, LILRB2, LRRC7, G3BP2, C1D, HMGB1, NEUROD1, ATXN1, ANKHD1, CNOT12, DCLRE1B, TNFSF9, NAT16, CABIN1, PIN1, PSMD11, TNPO2, SLC25A11, EGR3, UBE2E2, ZBTB9, MAPRE1, LILRB1, CD8A, DAPK1, ATF4, HNF4A, IL12B, ANXA3, NLRC4, AKT1, PSMA6, IL23R, CREB1, CALCOCO2, TMEM86B, SPRY1, LCE3C, TRIP13, PTGS2, NHERF1, OTX1, TFAP4, LCE1E, F2RL1, NREP, SMARCC1, FHL3, TNRC6A, DYNLL1, MMP1, BAG1, IL27, TUBA1A, KRTAP3-3, CRMP1, CIITA, HIVEP3, DCLRE1C, SYK, SIRT3, TBK1, XPO1, SULT1E1, PSMB1, ATP5F1A, TNFRSF9, COPS5, CKB, ZC3H18, MORF4L1, VIM, BTBD2, RPL13A, MSH2, RETREG1, STAT6, YY1, KPRP, POU6F1, TUBB, ATP5PF, SIRT1, ATP2A2, FAM221B, IL6, ATP6V1H, MRPL28, INVS, MEOX2, PCNA, RECQL4, KPNA2, TOPORS, KDM1A, TMEM14B, SSNA1, TAP1, FIS1, HSPB1, RPL38, ARRB2, LDHB, TUBA3C, SMURF1, POU4F2, TMEM242, RNF114, NCOR2, NFE2L2, BBS2, C10orf67, WFDC1, UBE2D2, PLSCR2, MT1M, PSTPIP1, CBL, KRTAP12-1, SHARPIN, CSNK2A1, HTN3, KRTAP1-3, ATP2A1, SLC16A4, TUBB2B, NCSTN, PRMT5, PSMA5, CYLD, VHL, CRTAM, SMARCD1, CREBBP, TCEA2, CEP72, NFKBIE, CXCR4, ELF1, HNRNPA1, MYLK2, MACO1, SLC2A4, IL13, MARF1, PHB1, GALNT2, USP53, NFATC2, CYSRT1, CREB5, HNRNPD, ANGPTL4, CFTR, ATM, ZNF420, PHB2, PIK3R1, HSD17B14, BCCIP, PCSK5, VCAM1, KLF5, EIF3L, PPP4C, KRT8, PAXIP1, CDH3, PNKP, DBT, GLUL, ZMIZ2, MDFI, MAGOH, RNASE1, SSBP2, STAT4, EIF3A, FXR1, DDB1, H3C6, ARID2, XPO5, NCOA3, MEPCE, TNRC6C, KHDRBS1, COPB2, IRF7, GHR, VWC2, NPEPPS, MSMO1, WFS1, CASP12, KRTAP10-3, LMNA, ERCC6, KRTAP10-11, UEVLD, NOD1, DNAJC30, SRGAP3, DEK, KRAS, MMP2, MAD2L1BP, CUL2, UBE2E1, SMAD5, OS9, EFEMP1, SIN3B, MCM8, PPP1CA, KLF4, TUBB6, TDP2, PIK3C3, TRAF1, ZHX2, SPRY2, STRN4, SEPHS1, RELA, EIF3F, DLG4, C3orf52, MAPK3, ARID1A, ZNG1B, DMWD, PAPSS1, KRTAP10-9, TLE1, HAX1, FN1, NTAQ1, HDAC1, KRTAP4-5, IL21, HTT, MON2, UNK, NUAK1, WWC1, CACNA1C, PADI2, SRC, FOXN2, PRDX5, TFAP2A, MAPK10, MTNR1B, NTN4, SIRT2, CDH13, PCDHA4, PPIA, KRTAP9-3, AHR, DOCK7, IPO7, ANKRD17, CDK2, NCOA6, ITCH, CLU, SMARCD3, IGFBP6, HMGA2, RNF126, PLK4, TRA2A, KRTAP4-2, KRTAP12-3, RNF4, H3C3, LCE1C, SUMO2, ICAM1, UBE2K, CD2AP, SELPLG, MDM4, CDKN2A, RACK1, BRIP1, NR1H2, PPP2R2B, CBX3, C1QBP, TMEM11, DPF2, SPTA1, NUTF2, GH1, INTS15, BAG5, AQP6, ZMAT2, HDAC9, ACTN4, SARS1, SHC3, RIPK1, ZAP70, DST, PTPDC1, PTEN, SAP18, ZNF677, SYT6, FBXW11, CCDC102B, MTPN, ZMYM5, UBB, OGA, KIR2DS4, PRKDC, CCL11, RCN2, HNRNPC, MYO6, RNF8, PPARGC1A, PTPMT1, CHEK1, CNOT6L, VAV1, TRIM37, PLD3, PPP1R13L, LCE5A, BDNF, TSLP, KRTAP5-3, CAMK2D, MYC, TNF, GNG13, BLTP1, TRIP4, SPATA2L, IFITM3, HSF4, MPG, HGS, H2BC21, PARP11, DCTN1, PRKCD, EFNA3, CDK1, SPATA4, CCL20, NR4A2, CAPNS1, UBE2W, PDLIM5, ZBTB25, PSME3, IKBIP, CFAP53, KAZN, ENTR1, PTPRZ1, CSNK1D, LSM8, SIRT7, KRTAP5-2, ASPH, MMP14, SMARCA2, PELI1, SP110, IFITM1, CEPT1, AIRIM, KRTAP5-7, PSMC5, BCL7B, ARID5A, CD40, ZBED8, CATSPERT, HNRNPF, YWHAQ, CCL19, CDH2, GADD45A, UBQLN4, SPTAN1, SMARCD2, RARA, LUC7L3, CLTC, KIR3DL3, MYCN, GOLT1A, TXLNA, MED17, MPO, DZIP3, EP300, E2F6, GANAB, PSMD6, CNOT7, PAN2, KRT31, IRF2, RGS17, TBX5, TRIM47, SLC16A1, XRCC2, ETS1, RBM39, NFRKB, ULK1, FUS, USP2, TNRC6B, ADD1, XAF1, KRTAP19-3, RNF169, REL, KPNA4, RPS14, SCYL1, VASN, NLRP12, SMARCA5, PLEKHM1, YIF1A, CSK, UBE2O, SDC4, WDR5, CDK2AP2, YBX1, IKBKE, CEP192, CCNE1, PFDN6, GATA3, LGALS3, PRRG4, LCE3A, PFKP, GSTM4, CUL5, ELAVL1, OTULIN, H3C2, TERF2, CFLAR, RING1, ZNF471, NUCKS1, CHMP5, NDUFB7, UBE2I, LCE1F, BTBD8, PI3, ATP4A, POLR2F, KRTAP5-11, VKORC1, CALR, ARHGEF12, DCTN2, VDR, LORICRIN, CDC20, KRTAP2-4, S100A8, CXCL11, FOSL2, ADAM17, KRTAP6-1, UBL4B, LCK, TCF4, CCND1, CBLB, BID, SUFU, ISG20, MKKS, TGM1, STING1, NME7, SPATA2, TRAF3, TOPBP1, IMMT, VOPP1, CCT5, RAD50, MCRS1, GEMIN2, ZNF835, WTAP, NOTCH1, GSTM3, UBE2E3, CALM1, HLA-A, MCPH1, LELP1, RAC2, CRBN, GOLGA2, PPIL2, CAMK2A, IL17RA, MMP9, MAD2L1, PCBP1, INTS3, PIBF1, TRIM54, JUN, KRTAP6-2, IRAK4, BBS10, COMMD9, E2F1, IL2, IL4, PRKN, RB1, TP53, SPRED2, KRTAP12-4, HPCA, IL16, TNFRSF14, CAND1, USP13, NIFK, PDGFRB, CYP21A2, SMARCA4, BCL10, BCL11B, KRTAP1-1, MT1B, EPPK1, HDAC2, SMAD1, FAM168A, APP, FOXK2, DDRGK1, CLVS2, PLA2G10, RBL2, SMURF2, ZNRD2, CEBPG, PHF1, NBN, CHD4, DVL3, SRPK2, FAM209A, PTPN1, KRTAP10-8, HMGA1, C3, CFI, PARP2, HMMR, NFKBIB, PRNP, CCL22, TRIM63, PLAAT4, CD47, EWSR1, ARHGEF7, ATXN10, STAT3, SOX2, TIMM50, TP53BP2, ADNP, HEATR6, SMAD3, DPF1, EVPL, PDHA2, PRKACA, IKZF1, JUP, PCBD1, USF2, MYEF2, SMARCC2, KRTAP12-2, TCF3, GIPC2, SELENOF, H3-3A, CUL1, MYH10, NXF1, BCL6, MYOD1, HSPA9, LMO2, BCR, LMNB1, BBS7, COMMD1, TANK, BANP, ZNF648, FUCA2, RUVBL1, PPP1R12C, TAX1BP1, CD14, ADH6, SERPINA3, ZEB1, PITPNA, ITGB3BP, BYSL, SKP2, MCM10, EGR1, ESR1, MYL12A, AP1S3, KRTAP10-10, KRTAP9-4, CDK8, MEN1, OPRL1, TNFAIP2, SHC1, DDIT4L, DSP, CFAP161, TACC3, H2AX, AP3M1, CTNNB1, PSMB4, CD3E, BLM, CBX1, HAP1, TNIP1, BAG2, DSTN, HEXA, DCTPP1, CCL5, OIT3, SUMO1, PELP1, TRIM41, IGF1R, THRAP3, ATF3, MDC1, FANCA, PPARG, GOLGB1, MAP1LC3C, COMMD2, STK16, CLIC3, TAF9, RHPN2, TCF7L2, CHUK, SSBP3, NEUROG2, RBM14, NGFR, GAPDH, NFATC1, CIDEB, HDDC3, SLC1A3, PALS2, RPS8, ZNF655, ASB3, NDRG1, BRICD5, GSK3B, FANCD2, XPNPEP3, MAP3K8, SS18L1, DVL1, SMAD2, BAZ1B, TAF10, NLRP1, SARAF, UBE2V2, TCF7, STUB1, NTRK1, GBF1, DENND2D, MVD, TMEM140, PBRM1, WBP11, CBR1, RPS18, RARG, CTSD, MAML1, MAD2L2, LCE3E, B2M, IL2RB, MIB1, RIPK3, ADRB2, PTN, IKZF3, RASSF1, VWC2L, DYNLL2, COMMD4, PRPF8, MAPK6, CSE1L, FLI1, CTCF, EEF2, JAK2, SLC25A4, CBFB, STK11, TCP1, KRTAP17-1, ONECUT1, EEF1A2, UBE2L6, BSG, ATF2, CCL2, HIF1A, FANCI, RBPJ, SEL1L, PDCD11, SLC12A8, SLC25A3, NDC80, TACSTD2, ABHD17A, KIFC3, RUNX1, MXD3, ERG28, TPTEP2-CSNK1E, LMO3, H3C11, RUVBL2, RPL5, S100A10, GID8, RAC1, HLA-C, KRTAP5-6, TMBIM6, DDOST, USP1, GTF2H1, PDLIM7, CLIP3, SIRT6, ZFP36, GOT2, PCM1, CSF1R, NPM1, USF1, CLK1, ATF1, SRRT, SURF4, CAD, RBCK1, AGER, BABAM1, RNF7, NOP10, RNF38, SPRR3, MALT1, RGS20, PRMT1, SUGT1, NF1, KIAA0513, FOS, PSMB7, CDX2, DPF3, ACKR3, HLA-B, PRKCA, HSP90AA1, DDX5, COMMD3-BMI1, GNAL, IRF1, SLC16A3, WDHD1, TRIM50, KRT15, PPL, SPTBN1, COMMD10, RNF213, AURKB, ABL1, SS18, TP63, TWF2, POU2F2, OAS2, LCE1B, ELF3, TRPA1, FBXO7, POU2F1, CARD9, KRTAP2-3, TUFM, PRR16, CEBPB, KRTAP9-2, CRCT1, XPOT, PMS1, HSPB8, SART1, DHX15, CFH, IFT54, H3C10, TPR, KRTAP4-11, LTA4H, CSMD2, TSC1, BRD7, RNPS1, JAKMIP1, RABAC1, HNRNPM, CAPZA2, RFC1, SMARCE1, ACTC1, GDF9, STK32A, FERMT2, AGR2, NR3C1, RBFOX1, KRTAP3-1, SRF, YWHAZ, STRA6, CD53, PIK3CD, SMARCB1, KRTAP8-1, SF1, TRIM33, ACAP1, TOP2B, MLKL, BCL7A, USP20, ACAT1, MCC, NFKB2, RPS6KA5, HSPA6, EPAS1, DCAF7, KRTAP10-7, ANKRD11, CSNK1A1L, LITAF, TFCP2, CRK, MRPL20, KRTAP4-1, ALDH2, NFKBIA, HJV, IRF9, PPP2R1B, TRIM29, MAP3K7, SKAP2, GSC2, NUFIP2, DUOX2, MAPK14, IL17A, HNRNPR, BMP2, RNF123, KAT5, C8orf33, HOMER3, BATF2, INTS4, SSBP4, LENG8, MDM2, KIR3DL1, LCE1D, SETD7, CTPS1, KRTAP3-2, REST, CCDC57, SKIL, KRT40, UBE2Z, CAPZA1, AQP1, LCE2C, EMC2, CMIP, MBTPS1, RIPK2, CYP24A1, TAPBP, ATF7, TRIM52, ANKRD46, SRSF5, TAGLN, FBXO25, UIMC1, TNFSF11, SNUPN, CCDC112, CHMP4B, ATG5

Column: DataSheet1.xlsx-Table_S9-Table_S9_Gene_list_of_all_the_highly_interconnected_modules_as_identified_from_the_MCODE_algorithm
Genes (91): SELE, IGF1R, TGFB1, ACTG1, HMGB1, STAT5A, FOS, CDKN2A, TLR9, CASP1, IL4, RELB, EGFR, TNF, TNFSF11, MPO, CCND1, JAK2, MAPK14, STAT1, REL, ESR1, PPARG, ERBB2, IRF1, NFE2L2, CXCL10, KLF4, CXCR4, CSF2, MMP9, STAT3, SRC, JUN, IL17A, IFNB1, SYK, ETS1, CD8A, AKT1, SMAD2, CASP8, IL1B, IRF7, CDKN1A, CEBPA, ALB, FN1, ICAM1, CREB1, RELA, ACTB, NOTCH1, PTGS2, HSPA4, IL6, NFKBIA, RIGI, SOX2, STAT6, TNFRSF1A, NLRP3, CDH1, CCL2, CEBPB, KRAS, CD44, NFKB1, IL2, MAPK1, GAPDH, EGR1, MYD88, HIF1A, HNF4A, CD40, SOCS3, CDC42, GSK3B, HMOX1, IL3, VCAM1, IRF3, MAPK3, SMAD3, NOD2, CCL5, CXCL8, TRAF6, MMP2, APP

Column: DataSheet1.xlsx-Table_S9-Unnamed_1
Genes (128): PDGFRB, FANCA, SKP2, TERT, XRCC2, PRKCD, BDNF, IL21, HDAC2, MMP14, RAD50, RPA1, ATF3, BIRC2, CDK1, TWIST1, PIK3R1, NBN, NF1, RBPJ, LCE3D, TRAF3, LCE2B, PPL, GATA3, FYN, NCOA3, STAT2, NTRK1, ZEB1, AHR, LTA, LMNA, SPI1, XPO1, COMMD3-BMI1, LGALS3, PTEN, GLI1, CCNE1, MMP1, RIPK2, LCE2D, TRAF2, MRE11, RB1, CHEK1, LCE2A, HDAC1, PTPN1, SPRR2G, CCL20, MDC1, LCE1D, TGM1, GFAP, CAV1, LCE1C, CDK2, CHUK, BECN1, NFKB2, PI3, MDM2, IKBKB, CASP14, RAD17, HSPA5, SPRR3, LCE1B, YY1, TP53BP1, RAD51, IL13, HSP90AA1, SIRT7, YAP1, LCE3A, SIRT1, LORICRIN, SMAD7, H2AX, LCE4A, BARD1, LCE1F, SP1, MYCN, LCK, SHC1, STK11, NFATC1, CSF1R, TNFAIP3, RBBP8, ILK, LCE1A, HDAC4, TRADD, CRP, VDR, ADIPOQ, CDH2, LCE3E, BRCA2, IRF4, LCE3C, LELP1, HSPB1, NR3C1, NPM1, STAT4, B2M, CDC25A, CSTA, BMP2, LCE5A, IVL, LY96, LCE2C, IRAK4, CHEK2, E2F1, PRKCA, HSP90AB1, EVPL, MYOD1, RIPK1, LCE1E

Column: DataSheet1.xlsx-Table_S9-Unnamed_2
Genes (169): FANCD2, H3C4, ZAP70, EP300, TAF15, TBK1, HNRNPM, TSLP, PAXIP1, CXCL11, GADD45A, RIF1, SRF, RNF31, BICRA, ANXA2, PHF10, RBL1, GRB2, ARID2, NOX4, UBE2V2, ILF3, XRCC5, SRSF3, ILF2, SIRT3, RECQL5, MSH6, BCL7C, IL12RB1, NFKBIE, SIRT2, PRPF8, CREBBP, DCLRE1C, SLC2A4, SMARCE1, DPF3, TAB2, SQSTM1, RNF8, BLM, PMS2, NFKBIB, UIMC1, HSPA1A, SIRT6, TRAF1, TCF7L2, NUDT21, BCL10, RAD18, SMARCB1, MDM4, PPARGC1A, HSP90B1, CCL11, NFATC2, VIM, BABAM1, U2AF2, ABL1, HNRNPF, DPF1, BRCA1, MAP1LC3B, DLG4, TOPBP1, IL23A, FOSL1, FBXW7, AURKB, CFLAR, MAP3K7, RNF4, CUL1, PARP2, IKBKE, CARM1, RECQL4, HDAC3, DPF2, RAC2, SETDB1, MCM6, BTRC, RBM14, VAV1, TOP1, IL7R, KHDRBS1, KDM1A, BCL7B, XRCC6, IL12B, MAGOH, TANK, TERF1, RAC1, IL4R, NCOR2, HMGA2, PLCG1, BIRC3, IRF8, PTPA, ATM, DDIT3, ERH, SS18L1, PTPN6, BCL2A1, CYLD, SS18, SRRT, SMARCA5, CCL22, BCL7A, VTN, MCM3, PLK1, LCN2, WDHD1, MYC, PARP1, SMARCD3, MAVS, CTNNB1, RIPK3, UBE2I, BRD7, HNRNPU, PRKDC, NCOR1, BCL6, BRD4, CD209, TOP2A, CBL, IL2RA, NR4A1, TP53, CCL19, SUMO2, YWHAZ, SRSF7, TRA2B, FANCI, ADAM17, TRAF5, PABPN1, RUNX3, BRD9, PLK4, SMARCD2, MALT1, ERCC6, IRF2, MLH1, C3, TXN, RFC1, JUNB, E2F4, LMNB1, JUND, STUB1, DHX15

Column: DataSheet1.xlsx-Table_S9-Unnamed_3
Genes (23): KRTAP9-8, KRTAP5-9, KRTAP19-3, KPRP, KRTAP10-1, KRTAP12-2, KRTAP9-4, KRTAP10-9, KRTAP5-11, KRTAP17-1, KRTAP2-3, KRTAP6-2, KRTAP9-3, KRTAP6-1, KRTAP4-12, KRTAP12-1, KRTAP19-5, KRTAP19-7, KRTAP12-3, KRTAP12-4, KRTAP3-2, KRTAP11-1, KRTAP5-7

Column: DataSheet1.xlsx-Table_S9-Unnamed_4
Genes (180): BAG1, TNFRSF1B, TNIP1, EIF3F, DDB2, SFPQ, TP63, RAD21, COMMD3, TRA2A, ATF2, ATG5, RBM39, NUDC, XAF1, POLR2F, KHSRP, GABARAPL2, BRIP1, GMNN, CUL5, EPAS1, MAGOHB, KRT8, PSME3, HNRNPD, CUL3, DDX1, PML, RNPS1, CALR, NOD1, MBD3, PRKN, TAX1BP1, TFAP2A, RNF7, PCNA, UBE2W, FUS, IL2RB, PMS1, USF1, PHGDH, KPNB1, CALM1, PCLAF, COMMD6, H3C12, CARD9, S100B, TRIM28, HLA-B, CSK, RBCK1, RASSF1, RPS27, KAT5, SRSF10, IL16, UBE2Z, BSG, KRT18, ITGA4, IRF9, UBE2D4, IL17RA, WDR5, IL21R, LRRK2, MAP3K1, ARRB1, ISG20, H3-3A, HSPA1L, ARID1A, H3C1, SRSF5, FZR1, NFKBIZ, CDX2, GABARAPL1, REST, SUMO1, KAT2A, IL23R, EZH2, IL12A, COPS6, NR2E1, PFDN6, UBE2O, SOX4, EIF3A, POT1, H3C6, STING1, HMMR, USP7, LDHA, NGFR, RCOR1, DUT, MAD2L2, IFITM1, RBL2, CUL2, UBE2H, KLF5, DCLRE1B, SMAD5, UBE2Q2, COMMD5, TNFRSF9, E2F6, H3C10, SMARCA2, CD47, H3C11, BAG2, H2BC21, HLA-C, USP4, IFITM3, MCM10, H3C8, COMMD9, MAP1LC3A, RPS16, SF1, UBE2U, PRMT1, CD247, COMMD1, CDC20, UBE2L6, TNFRSF4, COMMD10, GTF2B, CRK, COMMD2, MEN1, POLR2A, CBX3, DCUN1D1, TRIP13, HSPB8, COMMD8, CHD4, MYOG, H3-4, CD3E, CBX1, SMARCA4, CTCF, EIF4A3, SMARCC1, CBX5, CD33, USP1, RING1, ETS2, IFNGR1, HDAC9, MSH2, NDC80, ACD, IFI16, MAD2L1, DNAJA1, AURKA, CANX, TNFRSF13C, SAP18, ZNF326, SHARPIN, COMMD4, PSMA6, SIN3A, RARA

Column: DataSheet1.xlsx-Table_S9-Unnamed_5
Genes (117): TRAF7, RPL23, RUNX1, BAG3, TRIM33, SUPT16H, KPNA2, CSNK2A1, EWSR1, ULK1, NXF1, SUFU, MORF4L1, CD14, PPP2R1A, PCBP1, RPL5, ADRB2, HIRA, PSMA5, UBE2S, CDK8, FBXW11, TUFM, SRPK2, CDC23, CDK9, SRSF11, UBB, DDB1, NACA, ELAVL1, MCM9, TCF3, SPRED2, UCHL5, SIN3B, PRKACA, SEC61A1, UBC, EED, PCK1, SMARCC2, EEF2, MCM8, RBBP4, MED31, MED6, USP2, RXRA, TCF4, TRAF4, PSMA1, U2AF1, UBQLN1, LUC7L3, HNRNPC, NCOA1, HDAC5, CHD7, WDR77, IFIT1, MYB, NEUROD1, ACTN4, PRMT5, RARG, TNIP2, ASH2L, PBRM1, PUF60, ZFP36, PSMD11, HNRNPR, G3BP1, MAML1, UBE2K, RPSA, ATF4, EZR, NCK1, BRD2, THRAP3, UBE2E3, HSPA1B, UBE2E2, PPIA, MED17, YWHAQ, SRSF1, CTSD, ING1, ARID1B, TUBB, YWHAG, IMPDH2, SETD7, RPS27L, ANAPC11, CCT5, TCP1, CDK19, MAP3K3, PIK3C3, PSMB1, RPL38, AHCY, PSMB7, ACTL6A, CTPS1, PSMD6, TOP2B, HTT, DCAF7, CSNK1A1, EIF3L, RPS8
